Paper: PMC11998673
Source: Rummagene, which extracts columns of genes from supplementary tables. Genes are given as human symbols even where the study used another organism, and not in the table's order.

Column: Supplementary_material-Suppl.3-s3.pdf-0-EPPK1_MUC1
Genes (10): DDR2, FGF19, FGF4, JAK1, MCL1, MUTYH, NAV3, NTRK1, PTPN11, PTPRD
